Paper: PMC10605827
Gene lists read by software from the paper's tables and supplementary files (Rummagene). Names were converted to human gene symbols, whatever the organism studied; row order is not kept.

Column: cancers-15-04986.nxml--Type_of_Protein
Caption: [6,12,44,97]. Important factors involved in R-loops suppression and resolution are summarized below and in **Table 1**  Factors related with R-loop suppression and resolutionTopoisomeraseTOP1TOP3BRibonucleasesRNaseH1RNaseH2RNA–DNA helicasesDDX1DDX2A/DDX2BDDX3XDDX5DDX19DDX21DDX23DDX39B(UAP56)DDX41DDX43DHX9DHX29DHX36WRNAQRBLMSETXRECQL4FANCMDNA-damage checkpoint proteinsATR, CHK1ATM, CHK2Chromatin modulatorsSWI/SNFPCR1BRD2BRD4FACTKAT8SIN3AINO80DNA repair proteinsBRCA1BRCA2FA factors(A/I/D2/L)Likely entire pathwayRPACtIPAPTX/TDP1MRE11MUS81SAMHD1XPG, XPFRNA processing factorsSRSF1SRSF2SF3B1SPT6TFIISU2AF1SFPQ, NONORNA exosomeTHO/TREX/TREX2
Genes (35): AQR, BLM, BRCA1, BRCA2, BRD2, BRD4, DDX1, DDX19B, DDX21, DDX23, DDX3X, DDX41, DDX43, DDX5, DHX29, DHX36, DHX9, FANCM, INO80, KAT8, MRE11, MUS81, RECQL4, SAMHD1, SETX, SF3B1, SIN3A, SRSF1, SRSF2, SSRP1, SUPT6H, TOP1, TOP3B, U2AF1, WRN
